Paper: PMC6712827
Gene lists read by software from the paper's tables and supplementary files (Rummagene). Names were converted to human gene symbols, whatever the organism studied; row order is not kept.

Column: 12967_2019_2039_MOESM2_ESM.xlsx-Validation_cohort_paired_MMs-Benign_Likely_benign_variants
Caption: A total of 8**2**  Additional file 2: Table S2. Gene variants in paired melanoma samples. Asterisks indicate different variant types within the same patient
Genes (5): KDR, KIT, NF1, PIK3CA, TP53

Column: 12967_2019_2039_MOESM1_ESM.xlsx-Discovery_cohort_nsyn_variants-Unnamed_5
Caption: discovery cohort (750 variants) in comparison to the validation cohort (79 variants, p = 0.00**1**)  Additional file 1: Table S1. (A) The 750 somatic non-synonymous variants found in discovery cohort, in detail. In bold, variants classified as pathogenic/likely pathogenic mutations. (B) The 79 somatic non-synonymous variants found in validation cohort, in detail. In bold, variants classified as pathogenic/likely pathogenic mutations
Genes (24): ARID2, BAP1, BRAF, CCND1, CDK4, CDKN2A, DDX3X, ERBB4, GNA11, GNAQ, HRAS, KDR, KIT, KRAS, MAP2K1, MET, NF1, NOTCH1, NRAS, PIK3CA, PPP6C, PTEN, RB1, TP53

Column: 12967_2019_2039_MOESM1_ESM.xlsx-Validation_cohort_nsyn_variants-Unnamed_5
Genes (18): ARID2, BAP1, BRAF, CCND1, CDKN2A, DDX3X, GNA11, KDR, KIT, MAP2K1, MET, NF1, NOTCH1, NRAS, PIK3CA, PPP6C, PTEN, TP53
